Paper: PMC7999657
Gene lists read by software from the paper's tables and supplementary files (Rummagene). Names were converted to human gene symbols, whatever the organism studied; row order is not kept.

Column: ijms-22-03013.nxml--Unnamed_1
Caption: specific projection, FAP194/SPAG6, DIP13/SSNA1 and EF-3/ABCF3 (all three not assigned to specific CA microtubule) (**Table 1**)  Confirmed and putative CA proteinsHumanPF20PF6SPAG6CCDC18934DLEC1SPATA17DPY-30CPC1EnolaseHSP70CFAP69MYCBPLRGUKATP2B3/ ATP2B4FAP46CFAP54CFAP74CFAP221/PCDP1Weak homology to WDR93CFAP99HydinCFAP47Klp1RSPH10BCHLRE_06g290900v5STK36
Genes (16): CFAP119 CFAP47 CFAP54 CFAP69 CFAP74 CFAP99 DLEC1 HSPA1A LRGUK MYCBP RSPH10B SPAG16 SPAG17 SPAG6 SPATA17 STK36
